Source: Rummagene, which extracts columns of genes from supplementary tables. Genes are given as human symbols even where the study used another organism, and not in the table's order.

Genes (273): AANAT, ABHD14A, ACAT2, ACBD3, ACTB, ACTG1, ADGRL2, ALG2, ALKBH5, AMER2, APEX1, APLP1, ARF1, ARF4, ARF5, ARMCX4, ASCC1, ASCC3, ATP1A3, ATP2B1, ATP5MC2, ATP5MC3, BBX, BLZF1, BORCS7, BRD2, BUB3, BUD31, C12orf57, C9orf43, CADPS, CALU, CCNL1, CD24, CDC42SE1, CDCA3, CDK2AP2, CHCHD5, CHD7, CHRNA3, CHRNA5, CHRNB4, CIMIP2A, CKB, CKS2, COA3, COG6, COPB1, COPS2, COX7C, CRABP1, CREBRF, CTNND2, CYCS, DACH1, DAPL1, DCT, DCX, DDX18, DDX21, DDX42, DDX46, DHRS7, DNAJB4, DNAJC10, DNAJC3, DNTTIP1, DPM1, DST, DYNLT1, EAPP, ECI1, EDIL3, EIF1, EIF2S3, EIF5, ENO2, ERMAP, ESRRA, ETFB, EYS, FAU, FDFT1, FDPS, FSTL5, FTL, FUNDC2, GABARAPL2, GCC1, GLRX, GNB3, GPM6A, GPR62, GPX1, GRINA, GSG1, GSTA4, GSTP1, H3-3A, HEBP2, HES6, HINT2, HMGB2, HMGCR, HMGCS1, HNRNPC, HSP90AB1, HSPA9, HSPH1, IDI1, IFI27L2, IFRD1, IMPG2, ISL2, ISOC1, KRT10, L1CAM, LACTB2, LAPTM4B, LDHA, LDLR, LIN7A, MAD2L1, MAGEH1, MAP3K2, MAP6, MARCKS, MCC, MED10, MKRN1, MLLT11, MPC1, MPHOSPH10, MRLN, MRPL18, MRPL28, MRPL49, MRPL54, MSMO1, MT-ATP6, MT-ATP8, MT-CO1, MT-CO2, MT-CO3, MT-CYB, MT-ND2, MT-ND3, MT-ND4, MT-ND4L, MT-ND5, MT-ND6, MVD, MYL6, MZT1, NAMPT, NDRG3, NDUFA3, NDUFB1, NDUFB11, NDUFB4, NDUFC2, NEUROD4, NKTR, NREP, NRXN1, OSBP, OTX2, PAFAH1B3, PAPSS1, PCBP4, PCP2, PDC, PHPT1, PIGP, PJA2, PLEKHA5, POLE3, POLR2A, POLR3D, PRCD, PRDM1, PRDX1, PRMT1, PRR19, PRRC1, PSIP1, PTCD1, PTMS, RAB6A, RABEPK, RALY, RAX, RBP1, RBX1, REX1BD, RNF6, ROGDI, RPL13A, RPN1, RPS18, RPS27A, RSL1D1, RSRP1, RTL8A, RXRG, SAP18, SAT1, SCARB2, SCD, SEC22B, SEC31A, SEC61B, SELENOK, SEMA6B, SEPTIN4, SERP1, SF3B6, SIKE1, SIX6, SMDT1, SNRPA1, SOX4, SPTY2D1, SQLE, SRP54, SRPRA, SRPRB, STARD4, STAU2, STMN1, STMP1, STRADB, SUCO, SVBP, SYT4, TAGLN3, TCP1, THOC7, THRB, TIMM23B, TLK1, TM9SF2, TM9SF3, TMEM183A, TMSB10, TMSB15A, TMSB4X, TOP1, TPI1, TRABD2A, TRMT112, TSPAN31, TTI2, TUBA1A, TUBB2B, TUBB4B, TXN, UAP1, UBE2B, UBE2S, UBFD1, UQCC2, VDAC2, VPS28, VTN, VXN, WDR37, YPEL5, YWHAZ, ZBTB35, ZNF385A, ZNF451, ZNF664
Column: STEM-37-609-s006.xlsx-Table_S2-Gene_name
Caption: twelve genes were significantly and differentially expressed between the two clusters (Supporting Information Table **S2**)  Table S2: List of significantly and differentially expressed genes between clusters 1 and 2  Click here for additional data file

Paper: PMC6519156
